Paper: PMC11266769
Source: Rummagene, which extracts columns of genes from supplementary tables. Genes are given as human symbols even where the study used another organism, and not in the table's order.

Column: 2153-8174-24-8-221-s1.docx-0-Gene_Symbol
Genes (17): TPM1, CNN1, CALM3, MMP9, MMP2, SMTN, VCAM1, GJA1, MYH11, ICAM1, DES, COL8A1, TAGLN, CCL2, ACTB, CALD1, ACTA2
